Paper: PMC9901894
Source: Rummagene, which extracts columns of genes from supplementary tables. Genes are given as human symbols even where the study used another organism, and not in the table's order.

Column: bjbms-2022-7525.nxml--Unnamed_0
Caption: As shown in **Table 3**  Cytokine levels in the plasma from enrolled subjects (pg/mL)IFN-αIFN-γIL-1αIL-1βIL-1raIL-2IL-3IL-4IL-6IL-7IL-10IL-15IL-33VEGF
Genes (9): IL10 IL15 IL1RN IL2 IL3 IL4 IL6 IL7 VEGFA
